Paper: PMC11739279
Gene lists read by software from the paper's tables and supplementary files (Rummagene). Names were converted to human gene symbols, whatever the organism studied; row order is not kept.

Column: fphar-15-1500458.nxml--Gene
Genes (5): PAK1, ANGPTL4, CHEK1, SIRT3, FGFR1
